Source: Rummagene, which extracts columns of genes from supplementary tables. Genes are given as human symbols even where the study used another organism, and not in the table's order.

Genes (46): APAF1 GBP2 CD24 CHST10 PHF19 PIR EDNRA CAV1 DMBT1 PDGFRL BIRC6 OCLN CLIC3 PF4 EYA2 FOXQ1 AQP3 RHOC FOXA2 PPARGC1A NANOG TF SOD2 ORAI1 NANOS1 CADM1 ZNF554 WEE1 IFI44 AMOT ALDH3A1 RAC2 PDPN NOTCH1 PEBP4 IL18R1 TRIM17 DNAH5 LAMA4 FAS CDC42 ALKBH8 RUNX3 VEGFC HCLS1 JAG2
Column: bjc2014372x6.doc-1-Gene_symbol
Caption: Click here for additional data file

Genes (47): TF NOTCH1 CADM1 PF4 PPARGC1A APAF1 EYA2 VEGFC PDGFRL DNAH5 JAG2 ORAI1 FAS FOXQ1 ALKBH8 NANOS1 AQP3 BIRC6 CHST10 NANOG PDPN CD24 ZNF554 PHF19 IL18R1 OCLN GBP2 PEBP4 SOD2 EDNRA CLIC3 AMOT RAC2 PIR IFI44 IGFBP3 ALDH3A1 LAMA4 CDC42 RHOC RUNX3 FOXA2 DMBT1 TRIM17 WEE1 CAV1 HCLS1
Column: bjc2014372x6.doc-4-Symbol
Caption: Click here for additional data file

Genes (39): PIR IL18R1 SOD2 CDC42 CLIC3 OCLN RAC2 PDPN LAMA4 FOXA2 PPARGC1A IFI44 CHST10 ALKBH8 AQP3 CAV1 BIRC6 CD24 TF TRIM17 JAG2 ALDH3A1 ZNF554 ORAI1 NANOS1 VEGFC NOTCH1 APAF1 FOXQ1 PF4 PDGFRL GBP2 DMBT1 PHF19 HCLS1 DNAH5 PEBP4 NANOG EYA2
Column: bjc2014372a.pdf-0-Unnamed_1

Genes (6): AQP3 AMOT CD24 CLIC3 PDGFRL JAG2
Column: bjc2014372a.pdf-0-Unnamed_2

Paper: PMC4134504
